Gene lists read by software from the paper's tables and supplementary files (Rummagene). Names were converted to human gene symbols, whatever the organism studied; row order is not kept.

Genes (20): ARPC5 OSTC DYNLRB1 SH3BP4 FAM20C SUMO3 RAB5C DDAH1 MCFD2 ABCB10 RNF130 YAP1 CTSC MMGT1 CDK2 CMTM6 FBLN1 HMBS NETO2 NME4
Column: molcell-37-4-314-6-supplementary.pdf-2-Unnamed_0
Caption: from Shanghai GenePharma Company (China). The 19-mer target sequence of siRNAs is shown in **Supplementary Table 1**

Paper: PMC4012080
